Paper: PMC5869115
Gene lists read by software from the paper's tables and supplementary files (Rummagene). Names were converted to human gene symbols, whatever the organism studied; row order is not kept.

Column: v1.xml-Table_1-Biomarker
Genes (10): CCL16, CCL24, CHIT1, LTBR, MBL2, PCOLCE, RETN, SELE, TFPI, TNFRSF1A
